Paper: PMC3094346
Source: Rummagene, which extracts columns of genes from supplementary tables. Genes are given as human symbols even where the study used another organism, and not in the table's order.

Column: pone.0019458.s002.xls-Sheet1-Table_S2_Variants_detected_in_the_15_genes_sequenced_in_87_unrelated_LCA_patients_and_96_healthy_controls; pone.0019458.s006.xls-Sheet1-Unnamed_2; pone.0019458.s003.xls-Sheet1-Unnamed_1; pone.0019458.s004.xls-Sheet1-Table_S4_Frequencies_of_the_78_variant_alleles_in_individual_exons
Caption: 87 patients (50.6%), involving 78 of the 88 alleles (11 homozygous and 56 heterozygous) (**Tables S2**)  Variants detected in the 15 genes sequenced in 87 unrelated LCA patients and 96 healthy controls. Mutations in each gene were listed separately. a) The value is the difference between the original value and substitution value. b) These changes are likely neutral variations based on computational prediction. c) Controversial, as some reports regard this mutation as a non-pathogenic mutation, den Hollander et al 2004.(XLS)  Click here for additional data file
Genes (11): AIPL1, CEP290, CRB1, CRX, GUCY2D, LCA5, MERTK, RDH12, RPE65, RPGRIP1, SPATA7

Column: pone.0019458.s005.xls-Sheet1-Table_S5_Polymorphisms_detected_in_87_unrelated_LCA_patients_and_96_healthy_controls
Caption: detected in this study (Table S4). Polymorphisms detected in these genes are shown in **Table S5**  Polymorphisms detected in 87 unrelated LCA patients and 96 healthy controls. ND: not determined. a) The c.2101C>T (p.P701S) variant in GUCY2D has been reported to cosegregate with LCA in three pedigrees (Zernant et al., 2005). This variant was found at similar frequencies in the patients and the normal controls in our study (28 heterozygotes and 1 homozygotes out of 87 LCA patients and 26 heterozygotes and 2 homozygote in 96 normal controls). The high frequency of this variant, and especially its occurrence in a heterozygous state in normal controls, argues strongly against its classification as a mutation (Vallespin et al., 2007).(XLS)  Click here for additional data file
Genes (9): AIPL1, CEP290, CRB1, GUCY2D, LCA5, MERTK, RDH12, RPGRIP1, SPATA7
